Source: Rummagene, which extracts columns of genes from supplementary tables. Genes are given as human symbols even where the study used another organism, and not in the table's order.

Genes (25): CCL17, CCL19, CCL2, CCL20, CCL25, CCL3, CCL5, CSF3, CXCL13, CXCL9, IFNG, IGFBP3, IGFBP6, IL10, IL13, IL17A, IL2, IL3, IL4, IL5, IL6, KITLG, TIMP1, TNF, VEGFA
Column: pone.0009188.s009.xls-mouse_vs_human_SASPs-HUMAN_PROTEIN_found_on_the_antibody_array
Caption: H vs M SASP: Computational analysis of human and mouse SASPs data presented in Fig. 2 and Fig. S2 The first spreadsheet (“human vs mouse SASPs”) lists all human secreted factors and their related t-test values, and lists in parallel all corresponding mouse orthologs and secretory profiles and t-test values. Conversely, the second spreadsheet (“mouse vs human SASPs”) lists all mouse secreted factors and their related t-test values, and lists in parallel all corresponding human orthologs and secretory profiles and t-test values. Only SEN(XRA) at 3% is considered here. In the third spreadsheet (“h&m SASPs ranking (1)”), spreadsheets 1 and 2 are merged to obtain the ranking order of all significantly altered mouse or human SASP factors. The non-SASP factors were given a value of 0; SASP factors were assigned the value of their rank within their population (either human or mouse). The fourth spreadsheet (“h&m SASPs ranking (2)”) shows the direct calculation for Spearman ranking correlation, using the square value of the difference of ranking between human and mouse orthologous secretory profiles.(0.08 MB XLS)  Click here for additional data file

Genes (26): CCL17, CCL19, CCL2, CCL20, CCL25, CCL3, CCL5, CSF1, CSF3, CXCL13, CXCL9, IFNG, IGFBP3, IGFBP6, IL10, IL13, IL17A, IL2, IL3, IL4, IL5, IL6, KITLG, TIMP1, TNF, VEGFA
Column: pone.0009188.s009.xls-h_m_SASPs_ranking_1-Human_protein; pone.0009188.s009.xls-h_m_SASPs_ranking_2-Human_protein

Genes (119): ADIPOQ, AGRP, ANG, ANGPT2, AREG, AXL, BDNF, BMP4, BMP6, BTC, CCL1, CCL11, CCL13, CCL15, CCL16, CCL17, CCL18, CCL19, CCL2, CCL20, CCL22, CCL23, CCL24, CCL25, CCL26, CCL27, CCL28, CCL3, CCL4, CCL5, CCL7, CCL8, CNTF, CSF1, CSF2, CSF3, CX3CL1, CXCL1, CXCL11, CXCL12, CXCL13, CXCL2, CXCL5, CXCL6, CXCL8, CXCL9, EGF, EGFR, FAS, FGF2, FGF4, FGF6, FGF7, FGF9, FLT3LG, GDNF, HGF, ICAM1, ICAM3, IFNG, IGF1, IGF1R, IGFBP1, IGFBP2, IGFBP3, IGFBP4, IGFBP6, IL10, IL11, IL12A, IL12B, IL13, IL15, IL16, IL17A, IL1A, IL1B, IL1R1, IL1RN, IL2, IL2RA, IL3, IL33R, IL4, IL5, IL6, IL6R, IL6ST, IL7, KITLG, LEP, LTA, MIF, MST1, NGF, NTF3, NTF4, OSM, PDGFB, PIGF, PLAU, TGFB1, TGFB3, THPO, TIMP1, TIMP2, TNF, TNFRSF10C, TNFRSF10D, TNFRSF11B, TNFRSF18, TNFRSF1A, TNFRSF1B, TNFSF14, TNFSF18, TYRO3, VEGFA, VEGFD, XCL1
Column: pone.0009188.s008.xls-Human_gene_IDs_mouse_ortholog-Unnamed_2
Caption: Gene Orthology: List of human and mouse genes corresponding to the specific proteins detected by antibody array The first spreadsheet (“human gene IDs + mouse orthologs”) lists all human genes found on the human antibody arrays and their corresponding mouse orthologs. The second spreadsheet (“mouse gene IDs + human orthologs”) lists all mouse genes found on the mouse antibody arrays and their corresponding human orthologs.(0.09 MB XLS)  Click here for additional data file

Genes (34): CALCA, CCL17, CCL19, CCL2, CCL20, CCL25, CCL27, CCL5, CD40, CSF1, CSF3, CXCL13, CXCL16, CXCL9, IFNG, IGFBP3, IGFBP5, IGFBP6, IL10, IL13, IL17A, IL2, IL3, IL4, IL5, IL6, IL9, KITLG, PF4, TIMP1, TNF, TNFSF8, TPO, VEGFA
Column: pone.0009188.s007.xls-mouse_data_raw_ave_fold-RAW_ANTIBODY_ARRAY_DATA; pone.0009188.s007.xls-mouse_data_raw_ave_fold-Ave_value_within_each_population_of_MBF_or_MEF; pone.0009188.s007.xls-mouse_data_raw_ave_fold-average_vs_mean; pone.0009188.s007.xls-mouse_data_raw_ave_fold-FOLD_mean_within_MBF_or_MEF; pone.0009188.s007.xls-mouse_data_raw_ave_fold-LOG2_fold_vs_mean_within_MBF_or_MEF; and 1 more
Caption: array to facilitate inter-sample and inter-experiment comparisons. For visual display (Fig. 1A; Fig. S1; **Dataset S1**)  Mouse Secretome: Computational analysis of antibody array data presented in Fig. 1 and Fig. S1 (PRE, SEN(XRA), SEN(OXI), and IM mouse fibroblasts cultured in 3% and 20% oxygen condition) The first spreadsheet (“mouse data_raw_ave_fold”) is composed of six main blocks: column A-AT lists the raw antibody array read outs of all 45 mouse cell samples (62 factors); column AW-BK lists the average values for each different group of samples; column BN-CE lists fold average values against the mean within each cell strain; column CH-CY is the log2 of column BN-CE; column DB-EU lists fold of all raw values against the mean of each cell strain; column EX-GQ is the log2 fold of column DB-EU. The second spreadsheet (“mouse data_ttest_log2fold”) lists in column A-AT the data log2 fold of all raw values against the mean of each cell strain (that is column EX-GQ from the first spreadsheet), and calculates in column AV-AY the significance (Student t-test) of variation between subpopulations of interest; finally, the log2 fold average values against the mean of each cell strain (extracted from the column CH-CY in the first spreadsheet) are reorganized as represented in Fig. S1. The third spreadsheet (“Fig. 1A”) extracts only the significant variations from the second spreadsheet (as listed in Fig. 1A). The fourth spreadsheet (“Fig. 1C”) extracts data from the two first spreadsheets and compare directly the SEN(XRA) and SEN(OXI) secretomes. The fifth spreadsheet (“Fig. S1”) rearranges the data as presented in Fig. S1. These data can be used for clustering and correlative analysis.(0.42 MB XLS)  Click here for additional data file

Genes (33): CALCA, CCL17, CCL19, CCL2, CCL20, CCL25, CCL27, CCL5, CD40, CSF1, CSF3, CXCL13, CXCL9, IFNG, IGFBP3, IGFBP5, IGFBP6, IL10, IL13, IL17A, IL2, IL3, IL4, IL5, IL6, IL9, KITLG, PF4, TIMP1, TNF, TNFSF8, TPO, VEGFA
Column: pone.0009188.s007.xls-mouse_data_raw_ave_fold-LOG2_of_average_vs_mean; pone.0009188.s007.xls-mouse_data_ttest_log2fold-LOG2_of_ave_vs_mean_re-organized; pone.0009188.s007.xls-Fig1C-Unnamed_0; pone.0009188.s007.xls-FigS1-Unnamed_0

Genes (32): CALCA, CCL17, CCL2, CCL25, CCL27, CCL5, CD40, CSF1, CSF3, CXCL13, CXCL16, IFNG, IGFBP3, IGFBP5, IGFBP6, IL10, IL13, IL17A, IL2, IL3, IL4, IL5, IL6, IL9, KITLG, MGAM, PF4, TIMP1, TNF, TNFSF8, TPO, VEGFA
Column: pone.0009188.s007.xls-mouse_data_ttest_log2fold-Student_t-test

Paper: PMC2820538
